Paper: PMC11250671
Source: Rummagene, which extracts columns of genes from supplementary tables. Genes are given as human symbols even where the study used another organism, and not in the table's order.

Column: fnmol-17-1425780.nxml-Table_1-Name
Genes (14): WFS1, UFL1, MAP1LC3A, SNAP25, TWF1, DBH, TSPAN6, PCSK1N, RBM12, HMGB3, APOBEC3C, PALMD, RHOC, GBA1

Column: fnmol-17-1425780.nxml-Table_3-Name
Genes (14): UBA5, FAM3C, ITGA2, GSPT2, TNNI1, SLC12A2, GPLD1, HSPA2, BORCS7, HSBP1, EPDR1, EGFL8, RBMS1, SNAP91
